Gene lists read by software from the paper's tables and supplementary files (Rummagene). Names were converted to human gene symbols, whatever the organism studied; row order is not kept.

Genes (1070): SNCG, MAGEH1, RHEB, LYRM2, HNRNPA1, NDUFB6, COXFA4, CKAP5, ACTL6A, FTH1, RPLP0, SCHIP1, PTPN11, SIVA1, SRSF3, STMN2, RPS13, U2SURP, NXF1, ATP5PO, DPYSL2, MFF, SMS, SDF2, CCNB1, CDK1, METTL5, HIGD2A, TMCC1, RNF10, XRCC5, RPS26, PSMA3, NREP, CD63, PFN2, NDUFS8, PRDX2, KPNA2, PFDN1, NME2, RAC1, CALM1, RPL36AL, CNIH1, HNRNPH1, PSME1, RABAC1, SON, NDUFA1, FHL1, SOD1, SMARCE1, SNX2, HIGD1A, SPCS1, GIGYF2, FYTTD1, POLR2H, TINF2, ATXN10, SNX10, MYH10, CHCHD2, TOMM7, HNRNPC, TXNRD1, VPS29, DAD1, NDUFB2, PPIA, SPAG9, NSG1, NASP, FANCI, OST4, RHOA, SPINT2, MRPL9, DBI, OAZ1, SEM1, ATF7IP, EIF3K, TAF9, FRMD4B, PKIB, DYNLT1, IDS, ERGIC2, MDH2, ZNF207, ZWINT, NPM1, PIK3R3, MLLT10, ASNS, SCG2, MEST, HIBCH, NHP2, SEC31A, MTHFD2, PSMD1, ANK3, ATP6AP2, SEC11C, CHL1, RUFY3, RAB7A, C11orf58, MARCKS, PGK1, SNRPC, EEF1A1, SERPINE2, TMEM14A, DCTN2, UBL5, FABP5, PTMA, NUCKS1, POLR2K, ENY2, SELENOH, COX11, PSMC6, HSP90AB1, PPT1, CTNNA1, DPYSL3, TCF12, ESD, VPS25, NUP85, EIF4G2, TIMM8B, KMT2E, PHB1, ILF2, ATP6V0D1, SUMO2, TARDBP, SRI, TAF1B, TMEM59, MRPS6, SLTM, KIF3A, TMED10, NME7, TMBIM6, COPS3, ZNF544, SOX4, RPL27A, RPL35, RPS17, CLNS1A, PRDX5, AFF4, CNOT2, HINT1, SRPK1, BCL11A, CSDE1, PCNA, RTRAF, DDX3X, APEX1, TMEM59L, VDAC3, PRRC2C, ANAPC13, OCIAD2, EIF4E, EIF3F, POLR2F, BUB3, BTF3, ARPC1A, CORO1C, ATF4, NDUFA2, MRPL42, RBM5, MRPS33, PPP1R2, NDUFS5, PSMB1, SLC25A5, RPL39, ACAT2, ANXA1, NDUFB3, ITM2B, COPS6, STXBP4, SH3BGRL3, PRDX6, ERGIC3, RTN1, CCDC57, SNAP91, TOMM6, UQCR11, SSBP2, RSF1, ATP1B1, RBM8A, ARF4, SMIM14, TMEM97, PSMD14, TXNIP, ZNF302, PEG10, EIF5, RPL15, FABP7, TAC1, EIF3E, SF3B3, RPAIN, TRIM37, PA2G4, RO60, RPL34, NECAP1, RPS3, CNBP, COX6C, ARPC3, METAP2, CENPF, ANAPC11, TUBB2A, SRP72, MED8, WDR83OS, LDHB, CDK2AP1, FUNDC2, COX5B, BEX3, SEC61B, MCTS1, NBDY, RPL8, SMARCC2, TMCO1, CCDC90B, TPGS2, NUP93, TXNDC17, NDUFV2, PSMB6, TMEM98, FXYD6, SF3B1, IDH1, NEDD4L, SERF2, ELAVL4, BRD8, SPARC, BEX4, SAP18, HNRNPDL, ARMC8, GNG5, PJA2, RBM3, CSRP2, NEFL, MRPL51, HNRNPK, GDAP1, TAX1BP1, MAGED2, UQCRC1, POMP, FABP3, RBPJ, HNRNPH3, ATP6V0B, H3-3B, PLD3, BBIP1, SRP54, CAPZA1, HDAC2, EID1, EIF3C, CAPZA2, H4C3, MIF, PDE4DIP, COX14, NCOR1, NEDD8, PSMD8, CNPY2, POGZ, RNASEK, UBXN4, SLC25A3, RPS6, RPL9, PHPT1, UTS2, NDUFB1, RPL12, DYNC1LI2, PSMD4, SNU13, UBA52, ALKBH7, RACK1, HECTD1, CD46, ATP6V1D, TUBA1C, RPL13, DCTN3, UBE2C, AHSA1, SELENOT, H4C11, CWC15, GAP43, TRO, SMC1A, SNRPE, ERCC1, TRMT112, SDCBP, CRYZL1, GNG3, TRAPPC2L, SNRPA1, IK, SCOC, HMGCS1, SMAD5, CHMP2A, OAZ2, CALCB, RPL6, TUBB4B, DTD1, RPL31, RPLP1, PPP1CB, YWHAQ, ZMYND8, LAMTOR5, UBE2V2, GDI2, HLTF, TMA7, HOXA5, DNAJB6, CADM1, RABGAP1, RPS27A, KLC1, YBX1, CRABP1, AP3S1, TBCA, PAFAH1B3, PRDX3, DYNC1H1, CCT6A, TIMM23, PYURF, FBXO21, FAU, ELOB, NEDD4, ZNF292, CFL2, TFDP2, TMSB4X, HP1BP3, UBXN7, ANXA2, GNAS, NAE1, SUMO1, NNAT, COX6A1, MAPRE2, SKP1, PRKAR1A, SARS1, IP6K2, CYRIB, ARF1, VCAN, GSTP1, SELENOK, RPS7, SEC14L1, RPL21, ATP6V1G1, SNRPN, HMGN3, MAP3K13, TRAPPC4, COX7A2, SNRPD2, NDUFB8, PPP2R5C, TCP1, NDUFA12, RPS18, PRMT5, RPL27, DPY30, ALDOC, BUD31, GPX1, CKB, ZCRB1, RPL17, PPIB, TMSB15B, CCDC32, PARP1, ELP2, SRP9, MEAF6, ATP5PB, RAB18, ATP6AP1, EEF1G, ALDOA, VPS72, RPS20, PPHLN1, TMEFF2, NDUFS2, CCNI, UBE2V1, GABARAPL2, ATP6V0A1, CFL1, ANK2, CUEDC2, MTCH2, SNRPD1, ATP1B3, EIF3M, SFPQ, ACTR10, COX8A, RTN4, PRCP, ISYNA1, TCEAL9, GDI1, UQCR10, DARS1, CALM2, SCAPER, ZNF83, NDUFS7, BECN1, GRIA2, BAZ2B, REEP5, TSC1, PRKACB, DGUOK, NDUFC2, HERC1, INA, RPL37, PEBP1, SNRPG, CCT3, TOMM5, FKBP3, BRK1, G3BP2, UFC1, CUTC, DLX1, CCT2, NDUFS4, RPS11, ILF3, GSTA4, IARS1, TSG101, UQCRQ, MEA1, CTSD, PSMB4, ASB8, CKS2, RBFOX2, CCNB2, GABARAP, CLTC, LUC7L3, UBE2E3, SSR3, RPL32, AASDHPPT, CCSER2, SSR1, LAMTOR4, REV3L, SF3B6, PRC1, FKBP1A, DNAJA1, PSMA1, SMC3, DST, HSPA8, HACD3, EEF1B2, PDHB, RPL29, RPLP2, PPA1, MARCKSL1, PRMT2, COX5A, SRSF5, BCLAF1, PRDX4, GPI, MLLT11, VAPA, SRSF7, SSBP1, SKA2, TRA2B, RPL23A, EIF3H, MTX2, TUBA1A, ZC3H15, EXOSC7, COX7B, FTO, SEPTIN2, UBE2B, TMSB10, SVIL, RPS10, CLU, CCT7, KDM5B, PTGES3, SLC38A2, TMEM106C, RTN3, ITCH, COX6B1, NACA, CYCS, COPS9, TECR, RPL37A, VIM, HMGB2, CSNK2A1, MACF1, FRYL, EAPP, STRAP, RPS15A, AKAP6, VDAC2, HSPE1, PRPF40A, KLHL7, PPME1, PTCD3, MRPL52, TCEAL7, STIP1, DDX6, NONO, HSPA9, CEP15, OCIAD1, CSNK1A1, MDM4, MED21, SRP19, NDUFB7, NICOL1, DCTN6, TSPAN3, MICOS10, MDH1, NARF, RPS19, DCAF7, DROSHA, SLIRP, MYL6, MORN2, COX4I1, CUTA, HSP90B1, NDUFB10, DUSP12, GARS1, BANF1, RDH11, HMGB1, MEIS2, PET100, RPS14, ARL2BP, ATP5IF1, UBC, PSME2, DLX5, RPS28, TTC3, TIA1, SERINC1, ATP5F1C, BOLA2B, PABPC4, TUBB3, MRFAP1, SPCS2, COA3, NUTF2, HMGN1, USP3, SMC4, MARCHF6, CDH2, TPT1, RPS21, RPL4, ZC2HC1A, ATP5MK, PFDN2, SLC1A3, UBXN1, NDUFA7, ATP5MF, PSMA2, PSMC4, SRP14, DSTN, ATP5MG, RAN, MPV17, ETV5, TPI1, BSCL2, ATP5ME, AURKB, CRMP1, ACP1, ATP5MJ, RPL7, HAT1, IST1, CLSTN3, VPS35, NDRG4, SPAG7, RPL18, TMEM258, SNRPB2, ZNF706, NTS, DYNLL1, MAT2A, HMGCR, MORF4L2, SF3B5, ATRX, NPEPPS, MSMO1, HELLS, MAGED1, HPS1, PABPC1, MGST3, DYNLRB1, NDUFC1, GLUL, SST, PGAM1, PPIL1, SARAF, CPNE1, RPS16, CALM3, MAP3K4, DYNC1I2, TCEAL8, GPX4, ATP5PF, PSMB5, MRPS21, GAPDH, UBB, PSMA6, ADH5, CDK4, UQCRB, LSM8, PSMA7, RAB6A, ATP6V1A, HSBP1, EIF4A1, ZNF770, RBBP7, RPS23, GRB2, TXN, NUP214, SVBP, TMEM130, RPS25, H3-3A, CNN3, ROMO1, CHD2, ZFAND6, EIF4A2, TAGLN3, NDUFB5, STOML2, FAM32A, DCAF13, CBX5, AKAP9, ARPC5, UQCRC2, RBP1, ATP5MC1, RBBP4, C1QBP, PSME3IP1, WARS1, POLR2G, SPTAN1, RPL11, RPS29, ANXA5, BEX2, C6orf62, SELENOF, COPA, EIF5A, PFDN5, MAP2, HSP90AA1, RNF7, VSNL1, EMC4, EIF3I, MSH6, RBM4, SFXN1, RAB2A, NUCLEOLIN, RPL38, FEZ1, RPS24, FIS1, SEC61G, YWHAB, GPM6B, UCHL1, MYL12B, HAUS1, PDHA1, ATP6V0E2, CD24, PPIP5K2, RBM39, RPL35A, VCP, CDC42, DCX, HDDC2, ACOT7, RDX, ISL1, NOP10, RPS12, CFAP20, RAB11A, SNAP25, WSB1, CKS1B, CDC27, ZNF638, PRKDC, RPL14, RPSA, PITPNB, USP4, MAP4, SCP2, NDUFA5, SRSF10, ATOX1, DDX5, ATP5F1B, PTTG1, CDKN3, MAP1LC3B, ST13, PIK3C2A, CMC2, RNF181, STMN1, APC, RPL23, PRDX1, ATP5MC2, PCBP2, OAT, ALG14, N4BP2L2, IDI1, RPL5, ATP6V1F, FTL, TM7SF3, NELL2, TUBB2B, S100A10, SSR2, SDHB, PHF6, RPL36, FRMD4A, PCMT1, KIF1A, DDX39B, RBMX, KRTCAP2, HNRNPR, RAB1A, PGD, RPS15, ATP5F1E, PDCD5, PSAP, TFPI, SIKE1, TOX4, PCLAF, PDAP1, XRCC6, RPL7L1, NEFM, NDUFB9, SEPTIN6, NPC2, ALDH7A1, PSMB7, PDLIM1, ARL6IP5, NSRP1, NCAM1, ETFB, AP2M1, RPS4X, PPM1K, ACTG1, BNIP3L, EWSR1, RPL18A, RHOC, ARPC2, RPL30, HSPD1, EIF3L, RPL26, NAP1L1, RPL10, TMEM167A, MRPL33, PKM, RPL13A, PAPSS1, RPS3A, IMMP1L, MATR3, SNRPF, CLASP2, RPS27L, CCT5, GET1, DDX1, KIFAP3, SINHCAF, FUBP1, PAIP2, SUB1, SUGT1, TMSB15A, GTF2A2, NDUFA11, SEPTIN11, MVD, FDFT1, YWHAZ, GSTM3, PDIA3, API5, BTF3L4, RND3, PDZD11, UQCRH, HMOX2, EIF1B, MEIS1, TPM3, BEX1, KLHL24, RTL8C, UBE2T, RBM25, MRRF, NUSAP1, FAIM2, PSMD6, C18orf32, ANP32E, CCT8, NDUFB4, NDUFA13, ATP5PD, SSB, ATP5F1A, ZNF462, VDAC1, C12orf57, PNPT1, TALDO1, SDHA, STAU2, G3BP1, ARL6IP1, UXT, ACTB, MDK, ATP6V1C1, MTF2, CXADR, SLC30A9, CACYBP, H2AZ1, CHD4, SCG5, BZW1, COMMD2, MAP1B, ADGRB3, MYL12A, ATP5MC3, PSMC5, APLP2, JPT1, OSTC, SEC62, PWP1, LCOR, SARNP, AKR1B1, FAM13C, NME1, COMMD6, PLEKHB2, TCEA1, PLPBP, GOSR1, TUBA1B, LARS1, SNCA, STT3A, RPL10A, RPS27, TRIM2, CLTA, RPL41, ACYP1, CIAO2A, ELOF1, CNOT7, TMEM230, TMEM147, RPL36A, NAA10, PPP2R1A, ENO1, COPS8, PARK7, RPL19, UBR4, APP, HOXB5, ENO2, FDPS, RPL3, COX7C, MMADHC, ZNF286A, CLDND1, RBX1, MRPL55, CLK1, PSMA4, HNRNPA2B1, HMGN2, CEP170, PCM1, RPS8, DAAM1, RPS2, DEF8, PTPRZ1, RPL24, TOMM20, CCDC25, MYL6B, MORF4L1, TAF7, CTSB, SELENOW, SNRPB, HMGB3, AZI2, ANKRD10, MCM3AP, APOO, USP11, POLR2I, ATP6V1H, UBE2N, PSMD11, EIF1, PLS3, SSR4, TUBB, CCDC167, EDF1, COX7A2L, AK2, DENND10, SEPTIN7, RPS5, TMEM35A, EEF1E1, CHD9, RRAGB, FUT8
Column: mmc2.xlsx-Supplementary_datafile_S1-ensemblID
Caption: Data S1. Genes affected by ambient expression

Genes (1075): CEP170, MRPL52, VCP, DYNC1LI2, PHPT1, SNRPG, CDKN3, TMEM258, CDK2AP1, CUTC, PDLIM1, RPS18, SCP2, SNRPD1, PGD, TPGS2, UTS2, PRKDC, ATP5PD, EIF5A, DDX5, PSAP, NDUFA5, GABARAPL2, RPL36A, FAU, PPP1CB, PPME1, CDK1, TMEM147, ATP6V1H, RPL9, NELL2, MSH6, CCT2, TRAPPC4, NDUFA12, TMEM230, METTL5, SCHIP1, TMCO1, MFF, HMGB3, ACOT7, YWHAQ, ACTR10, REV3L, TMBIM6, MED21, ATP5F1B, EEF1A1, RACK1, RPS17, MED8, NOP10, ALDOA, RHOC, AKAP6, OCIAD2, TMA7, PSMD4, CNBP, FKBP3, SPCS2, RPS5, TRAPPC2L, PLEKHB2, SMAD5, UQCRQ, DAAM1, RPL15, RPS2, UBC, ATP6AP2, KIF1A, PTTG1, G3BP1, MAP4, RPS6, JPT1, HSPE1, SNRPD2, CHL1, LYRM2, AFF4, CLDND1, TXNRD1, ATP1B3, SVIL, GAP43, PNPT1, NUCKS1, ATP5PB, RNASEK, SNAP25, NME1, NME2, CHMP2A, SSR4, HNRNPH1, CBX5, TM7SF3, COA3, ARL2BP, TCEAL9, RND3, IK, SNRPC, NXF1, SOX4, POLR2K, MTF2, SINHCAF, BNIP3L, TAF9, ATP5PO, DPY30, TUBA1C, COX6C, CTNNA1, ELAVL4, SLTM, PCBP2, CFL1, MDH2, ATRX, CDC42, ESD, RPL8, EXOSC7, PSMC4, PDCD5, SSR3, PLPBP, RPS14, ANKRD10, ATXN10, ARF4, AK2, GRIA2, C1QBP, APC, FAIM2, CMC2, FKBP1A, TINF2, SARAF, CCDC32, LSM8, COX5A, ANAPC13, BRD8, FAM13C, SSR2, MCTS1, ANAPC11, MRPS33, CCDC167, SMC1A, SERPINE2, COXFA4, DARS1, CD24, RPL17, MYL6, ANXA2, RPL12, DCAF13, SDHA, BTF3L4, RPL10, OSTC, SIVA1, FUT8, DGUOK, BRK1, TECR, SERF2, RAB18, RPL41, PDZD11, TUBB3, ZNF286A, C18orf32, DSTN, RPS27L, SKA2, CENPF, GNAS, POLR2I, COPS9, ACTB, UQCRC1, PTGES3, ITCH, RPS29, ATP5MC3, ZMYND8, CLK1, RBX1, PFDN2, DTD1, ENO1, TMEFF2, APOO, GDI2, PFDN5, NDUFS4, NASP, PHB1, RBM5, MYL12A, NSRP1, IST1, NDUFB7, TOMM7, RPL18, MACF1, KIF3A, ELOF1, SARNP, IDI1, NUCLEOLIN, GAPDH, CEP15, SPTAN1, FTH1, TBCA, RBMX, EDF1, DYNLRB1, CRABP1, COX8A, CFAP20, PCMT1, TAF1B, DCTN2, TAC1, ATF4, FANCI, ZNF706, UQCRC2, PSMC6, TPM3, TRIM2, PRDX2, RPS20, ENO2, ZNF207, TMEM167A, DCAF7, TMSB15A, SNU13, CLASP2, PPIP5K2, FDFT1, BZW1, H3-3B, ALG14, MARCKSL1, MT-CYB, SRSF10, CNPY2, DNAJB6, CCT3, BECN1, UCHL1, NAA10, PAIP2, STAU2, MORF4L2, MEST, TMSB15B, SLIRP, TSC1, MAGEH1, TMEM59L, RPL30, RPS25, MT-ND5, EIF4A1, TXNDC17, COPS3, HSPD1, AASDHPPT, H3-3A, CCSER2, KLC1, RBFOX2, MT-ND3, SLC25A5, CTSB, TCEAL7, CKS2, MT-ATP6, CUTA, CALM2, ANXA5, PYURF, UBXN1, PRKACB, PSMB4, NUP214, MYH10, PRCP, COX6A1, STT3A, RAB6A, EIF4G2, FABP5, RBBP4, PFDN1, CAPZA2, ATP5PF, MAGED2, RPS10, SEC31A, RPL24, DROSHA, AHSA1, HAT1, ATP6V1A, TUBA1A, NDUFA13, TIA1, APEX1, NDUFS5, PSMD1, SNRPB, CAPZA1, SSBP2, TAGLN3, RPS15, HECTD1, PSMB1, HNRNPC, HOXA5, BTF3, PTMA, PDHB, SEC11C, RPS13, TOMM20, ATP5MJ, CKAP5, GPM6B, PCNA, UBA52, HNRNPR, ZC3H15, RBM3, PRMT5, EIF5, PRC1, HSBP1, RPL34, ATP6V1G1, U2SURP, MRPL9, RPL13, EIF3H, IDH1, SUB1, HMGCS1, C12orf57, API5, CD63, PSMB6, NPC2, POLR2G, HNRNPH3, SF3B1, TMEM97, SOD1, NDUFS7, PRDX5, LCOR, PPP1R2, RPS24, TUBB2A, SRP54, PTPN11, IP6K2, TMEM106C, NDUFC1, PSMD14, RPL13A, INA, MMADHC, SUGT1, ATP6AP1, SPAG9, EIF3E, TMEM98, RABGAP1, HERC1, RPL35A, NUP85, CRMP1, LDHB, ST13, COPS8, CSDE1, PSMA1, PPM1K, MDH1, ROMO1, RAB2A, VPS29, RPL38, RPL31, UBE2C, SUMO1, HSP90AA1, SMS, LAMTOR5, ASNS, EEF1E1, POLR2F, GPX4, PITPNB, TRO, NONO, PFN2, HNRNPA1, ATP5F1E, SRP19, CCDC57, DNAJA1, ATF7IP, NPEPPS, PPIA, PLS3, TPI1, RO60, BCLAF1, POLR2H, PPIB, SCG5, GTF2A2, PSMD11, HLTF, UBXN7, RAB7A, MAP1B, TOMM5, ALKBH7, PEBP1, MRPL51, BCL11A, RBPJ, RPS3, RRAGB, CYRIB, MPV17, SMC3, AZI2, SCAPER, UBB, SDHB, NDUFB4, RBM39, GIGYF2, H4C11, ARPC5, RPL7, MEA1, ANP32E, FBXO21, VDAC2, RPL10A, OAZ1, STRAP, CD46, SNRPB2, RABAC1, STMN1, VDAC1, TMSB4X, HSP90B1, REEP5, RPL37A, RPS16, RNF7, GSTA4, SNCA, TXNIP, NAP1L1, TAX1BP1, RPL18A, NDUFB2, H4C3, NEDD8, SMARCC2, SRP9, SSB, ATOX1, EIF3I, CWC15, ZNF462, TFDP2, EIF4E, RPL39, RPS27A, ATP5ME, CDH2, BANF1, SF3B6, USP11, ATP5IF1, RHOA, OST4, ILF2, NDUFA2, NREP, TIMM23, STMN2, NARF, FABP3, ATP6V0D1, CSRP2, CSNK1A1, SSBP1, SST, RPL21, KDM5B, NDUFV2, MT-ND4, COX4I1, XRCC6, NEDD4L, NCAM1, RBM8A, VPS72, FABP7, ANXA1, GSTM3, SELENOW, C6orf62, SERINC1, MT-CO3, PPT1, NDUFS8, ANK3, CCNI, PPHLN1, KRTCAP2, GRB2, NME7, RPS7, SUMO2, SCOC, ATP5MK, MYL12B, SMC4, PRKAR1A, SRSF7, SPINT2, SON, VDAC3, GSTP1, DCTN6, ZNF544, TAF7, SMARCE1, FRMD4A, GNG5, AKR1B1, CUEDC2, HMGCR, VAPA, AP3S1, PABPC4, CLTA, LARS1, HMGN1, HELLS, PDIA3, EIF4A2, RPL23, FRYL, LUC7L3, HMGB1, ZNF292, PPA1, PAPSS1, DLX1, SLC38A2, UBE2V1, PRPF40A, DYNLL1, ATP1B1, DBI, PTCD3, RNF10, VCAN, S100A10, TMEM130, PSMB5, MAP3K13, ATP5MC2, PDE4DIP, HMGN2, BAZ2B, MT-CO1, UQCRH, ACTG1, SNRPN, ERGIC2, PIK3R3, SPCS1, SVBP, GABARAP, UBE2V2, MCM3AP, DLX5, LAMTOR4, TXN, PSMA3, MATR3, PPP2R1A, PSMD6, BUB3, TUBA1B, ACTL6A, SF3B3, CCT7, CNN3, ELP2, MTCH2, RBP1, DCTN3, PSME3IP1, DCX, NEFL, GLUL, GOSR1, NAE1, ATP6V0E2, SELENOH, MDK, PPP2R5C, RAN, PDHA1, CLU, WSB1, RTL8C, KIFAP3, TTC3, CLSTN3, RPL4, EID1, MAP2, TSPAN3, DYNLT1, FHL1, NECAP1, ATP5F1A, ITM2B, MAT2A, OCIAD1, NDUFB3, SFPQ, RPS11, UBXN4, RPS8, TUBB4B, SFXN1, RBM25, CTSD, H2AZ1, COMMD2, ZNF302, RAB1A, DPYSL3, USP4, FUBP1, HNRNPK, METAP2, ALDH7A1, PSMD8, CHCHD2, RUFY3, MAPRE2, ELOB, HINT1, PWP1, CCDC25, NICOL1, SDF2, APLP2, NDUFA1, SELENOK, CHD4, APP, TRIM37, OAZ2, MTX2, MRPS21, PLD3, RTRAF, DDX39B, COPS6, ATP6V0A1, NCOR1, TMEM59, PRMT2, CDK4, RPL27A, CIAO2A, SEC61G, HPS1, EIF3L, IDS, DAD1, CACYBP, XRCC5, SEC61B, TFPI, ARMC8, RPL19, RPL3, ATP5F1C, CALM1, MLLT10, CPNE1, UBE2B, GPI, BOLA2B, ASB8, RPS12, MSMO1, NDUFA7, UBR4, SELENOT, MYL6B, WDR83OS, PDAP1, CFL2, BUD31, DST, MARCKS, NBDY, CCT6A, MT-ND1, DYNC1H1, MEIS2, MEIS1, NDUFA11, NDUFB5, TUBB, NUP93, COMMD6, HSPA8, FEZ1, SNRPA1, RHEB, UQCR11, PARK7, SLC25A3, EMC4, RBBP7, NNAT, MORF4L1, SIKE1, HP1BP3, MRPL33, UBE2N, EEF1G, PSMA4, TRA2B, CCNB2, HSP90AB1, MRPS6, SRSF5, PARP1, FIS1, KMT2E, RPL7L1, RPL36, BEX3, ATP6V1D, HMGB2, SCG2, PSME1, KLHL7, BEX4, NDUFB10, CALCB, NEDD4, PSMB7, DHFR, ARL6IP5, UQCRB, MDM4, RPL32, PRDX1, IARS1, ATP5MF, ADGRB3, PSMA6, CADM1, ARL6IP1, MIF, ZWINT, RTN1, RPSA, NUSAP1, NDUFS2, FUNDC2, PKIB, YBX1, CLTC, SRSF3, ATP5MC1, EEF1B2, UBE2T, CRYZL1, RPLP0, TMSB10, SPARC, SPAG7, COPA, PJA2, DENND10, MAGED1, PRDX3, POGZ, ARPC2, NACA, FTO, PHF6, KLHL24, RPS4X, MICOS10, CHD2, UXT, VIM, PAFAH1B3, ARF1, EWSR1, TMCC1, ACP1, EIF3F, TUBB2B, CNOT2, ZNF638, FRMD4B, HOXB5, KPNA2, COX5B, AURKB, SNRPE, MEAF6, NDUFB1, RPL27, ISL1, MT-ATP8, UFC1, SLC30A9, AKAP9, HIBCH, BSCL2, PSME2, COX11, ATP6V0B, CNIH1, GDAP1, RTN4, MRFAP1, ZC2HC1A, RDH11, RPS23, EIF3K, SNCG, PSMA7, CCNB1, ACYP1, RAC1, COX14, DDX3X, RSF1, TRMT112, ACAT2, RPLP2, CCT5, CKS1B, ZCRB1, SH3BGRL3, TMED10, SF3B5, GNG3, RPAIN, COX7A2, ETFB, DDX1, ENY2, CALM3, EIF1B, PCM1, RAB11A, HDDC2, CKB, CSNK2A1, COX7C, ATP6V1C1, SAP18, NDRG4, RPS28, CCT8, PRDX4, COX7B, G3BP2, CNOT7, DEF8, MT-ND4L, SDCBP, EAPP, FTL, EIF3C, MLLT11, SNAP91, OAT, CORO1C, RBM4, RPL11, YWHAB, ATP6V1F, PET100, STXBP4, CYCS, UQCR10, PRRC2C, SRPK1, C11orf58, MRPL55, PPIL1, RPS19, PIK3C2A, MVD, ZNF770, MT-CO2, ERCC1, SNRPF, CDC27, DYNC1I2, FXYD6, TCF12, RPL29, DDX6, VPS25, TMEM14A, PEG10, TSG101, EIF1, MT-ND6, TCEA1, TPT1, PSMC5, SLC1A3, WARS1, PGK1, HMGN3, VPS35, SNX10, MRPL42, UBE2E3, MAP3K4, SNX2, VSNL1, ZFAND6, MAP1LC3B, NDUFB9, ILF3, NDUFC2, ARPC1A, RPS15A, HACD3, TOX4, RPS21, RPL37, SMIM14, STOML2, HDAC2, STIP1, DUSP12, NHP2, PCLAF, SEC62, ALDOC, ETV5, HIGD1A, N4BP2L2, NDUFB8, PRDX6, RNF181, HNRNPDL, HNRNPA2B1, ZNF83, RPS27, GPX1, TALDO1, ERGIC3, ANK2, TOMM6, NSG1, AP2M1, TCP1, NTS, HMOX2, PA2G4, PSMA2, GET1, RPL35, MGST3, PTPRZ1, FAM32A, HIGD2A, POMP, YWHAZ, TIMM8B, MORN2, SRP14, RPS26, RPL26, MRRF, PGAM1, EIF3M, PABPC1, TARDBP, HAUS1, TCEAL8, PKM, NDUFB6, COX6B1, CCDC90B, ISYNA1, COX7A2L, RPL23A, SKP1, DPYSL2, NUTF2, MTHFD2, RPS3A, UBL5, ATP5MG, BEX2, SSR1, RPL6, RPL36AL, RTN3, NPM1, SRI, BEX1, CXADR, RPLP1, MT-ND2, GDI1, SRP72, CLNS1A, FDPS, NEFM, FYTTD1, IMMP1L, HSPA9, RPL5, SEC14L1, ADH5, TMEM35A, BBIP1, USP3, RDX, RPL14, CHD9, ARPC3
Column: mmc2.xlsx-Supplementary_datafile_S1-symbol
Caption: Data S1. Genes affected by ambient expression

Paper: PMC8693652
